Source: Rummagene, which extracts columns of genes from supplementary tables. Genes are given as human symbols even where the study used another organism, and not in the table's order.

Genes (23): SCG3, FOXA1, UGT2B4, CRISP3, HAPLN1, MAGEA4, MAGEA2, UGT8, HTR2C, TFAP2B, S100A7, MAGEA3, MYH7, PCSK1, ZIC1, UTS2, GLUD2, HLA-DQA1, CALCA, DSG1, CTNNA2, FGA, TDRD12
Column: 1471-2105-11-276.nxml--VRS
Caption: bimodal genes identified by the different scores genes associated with prognosis are overrepresented. Table **3**  Top 10 genes for the bimodality scoresgeneHLA-DQB1HLA-DQA1TFAP2BERAP2HLA-DRB4NLRP2IQGAP1SAT1DSCC1PCSK1MAGEA6CHGBACE2MAGEA2FGBDSG1MSLNUGT2B4CARTPT

Genes (25): TFAP2B, CALCA, SCGB1D2, CRISP3, ST18, ASCL1, GRIA2, VGLL1, HLA-DQA1, UTS2, BRINP3, SCG3, PSD3, MYH7, HLA-DQB1, ALB, HAPLN1, SLC1A1, PEG10, FABP7, ERAP2, MAGEA6, CTNNA2, MAGEA3, S100A7
Column: 1471-2105-11-276.nxml--Unnamed_3

Genes (19): TFAP2B, MAGEA2, PCSK1, DSG1, HLA-DRB4, FGB, DSCC1, CARTPT, MSLN, CHGB, ACE2, HLA-DQA1, HLA-DQB1, IQGAP1, ERAP2, NLRP2, SAT1, MAGEA6, UGT2B4
Column: 1471-2105-11-276.nxml--Unnamed_6

Paper: PMC2892466
